Paper: PMC9463158 (part 2 of 2)
Gene lists read by software from the paper's tables and supplementary files (Rummagene). Names were converted to human gene symbols, whatever the organism studied; row order is not kept.

Column: 41467_2022_32782_MOESM5_ESM.xlsx-S1-Unnamed_7
Caption: Interestingly, FAP was recently identified as a marker specifically expressed by BC CAF-S**1**  Supplementary Data 1
Genes (123): TIGIT, CD7, PFN1, PTPN4, PLAAT4, ARPC5L, PIK3R1, SASH3, STK17A, GNG2, PITPNC1, EOMES, FYN, PRKCH, DENND2D, SLFN5, CCL3L3, PRKACB, ADGRE5, SH2D1B, SLAMF7, DUSP2, ALOX5AP, ARHGAP9, RASSF5, KLRD1, CCL5, IKZF3, CXCR6, RASA2, RAC2, ITGAL, ARHGDIB, PDE7A, GZMB, RUNX3, GNLY, IFNG, CNOT6L, FYB1, CTSW, KLRK1, FCMR, SLA, WIPF1, TSC22D3, CCND2, CST7, SYK, LCP1, IL2RB, KLRB1, NCR1, CMC1, IFITM1, NKG7, BTN3A1, PIP4K2A, PYHIN1, PIK3IP1, GZMA, CELF2, PARP8, PVRIG, CD2, CD3E, IPCEF1, TOX, FCER1G, TYROBP, TXK, CYTIP, CD53, ZFP36L2, MAPK1, PTPRC, PTPN22, BIN2, CXCR4, HLA-F, BTG1, NCAM1, AKNA, CD160, ETS1, CD69, GZMK, IL2RG, PTPRCAP, AOAH, KLRF1, XCL1, CORO1A, CD247, CCL4, SRGN, CCL4L2, NR4A2, GNPTAB, PRF1, IKZF1, MCTP2, PRDM1, GFOD1, SLAMF6, MYBL1, S1PR5, SPON2, CBLB, ITGB2, PLEK, HCST, SYTL3, SLC38A1, KLRC1, XCL2, TAGAP, SH2D1A, AREG, PTGER4, RNF125, CD96, RPS27

Column: 41467_2022_32782_MOESM5_ESM.xlsx-S1-Unnamed_8
Caption: Interestingly, FAP was recently identified as a marker specifically expressed by BC CAF-S**1**  Supplementary Data 1
Genes (152): SLC38A1, RPL30, CCR5, GZMA, TIGIT, KLRD1, CXCR6, ARHGAP45, ITGAL, RUNX3, PIP4K2A, KLRG1, FLNA, GZMM, STK4, PTPRC, PRDM1, MLLT6, RPSA, SH2D1A, LYST, IL2RG, PTPRCAP, SEMA4D, IKZF2, CTSW, KLRK1, ISG20, RASAL3, STK17A, LCK, FCRL6, PLAAT4, HLA-C, HOPX, IFITM1, EMB, SLAMF7, PRKCB, PPP1R18, CCL5, SH2D2A, HLA-B, ARHGDIB, ALOX5AP, SLFN5, ARHGAP9, RPS3, PDE7A, RGS1, PIK3R1, DUSP2, CD7, CD2, PRKACB, RASSF5, CORO1A, BTN3A1, MBP, CD96, BCL11B, PARP8, ADGRG1, FCMR, HLA-A, CST7, LNPEP, PIK3IP1, IPCEF1, CD3G, BTG1, ADGRE5, GZMH, TNFRSF1B, RAC2, PPP2R5C, TMC8, KLRF1, HCST, SYTL3, PYHIN1, APOBEC3C, PTP4A2, CD247, HLA-F, SLA, RESF1, IKZF3, STK10, WIPF1, RPS27, RBM38, CD3D, CYTIP, IKZF1, IL2RB, ITGB2, CD48, IL32, FYB1, CBLB, EVL, CYFIP2, RPL23A, LCP1, ZFP36L2, CD3E, CD8A, TMSB4X, CXCR4, B2M, SASH3, RPS29, TXNIP, ETS1, GZMK, ATM, GIMAP7, CD44, APOBEC3G, CD8B, EOMES, CD53, GCSAM, PTPN22, DENND2D, AKNA, TBX21, CMC1, NLRC5, CELF2, SLAMF6, RPL27A, SH3KBP1, SH3BGRL3, FYN, PRKCH, PVRIG, NCOR2, GNLY, CLEC2D, NKG7, BIN2, ARHGAP30, CNOT6L, ARL4C, GZMB, PRF1, PRKCQ, MAPK1, ARHGAP25, TBC1D10C

Column: 41467_2022_32782_MOESM5_ESM.xlsx-S1-Unnamed_9
Caption: Interestingly, FAP was recently identified as a marker specifically expressed by BC CAF-S**1**  Supplementary Data 1
Genes (729): SSTR2, PDGFA, LIPG, MBOAT1, LAMA3, TMEM71, EPHA10, MYO5C, MTAP, PTHLH, CASP3, LAMC2, SPATA7, SAMD10, KCNK1, PRPH, CHMP4C, GRAP, FHOD1, OSBPL10, MARVELD3, CHD5, CSF2, SYT8, GCNT2, PLEKHH1, CCDC148, DUT, RIN1, FERMT1, LRIG1, TMEM184A, RFC3, TMEM132A, PTPRK, HMGA2, TMEM54, RAB17, TNFRSF11A, AREG, RPH3AL, TTC9, LMTK1, NRARP, DLK2, BDNF, KCNN4, NAPSA, CNKSR1, DSP, SAG, PNPLA7, DUSP9, TGFA, LCN2, FLT1, TIAM2, MEX3A, GJB4, SLC4A7, SSH3, FOXC1, PCED1B, CHD7, NANOS3, ENO3, CDC42EP1, PKP3, DENND2D, DENND3, ARMC3, SPNS3, CDH1, MSLN, PHLDB3, SIPA1L3, FGFBP1, CDA, RHBDL2, SLC12A2, PKN3, JAG2, ARL4C, SPINT2, EPSTI1, GLRX, GPER1, NEIL3, CBLC, EYA2, NCK2, TMT1B, MCTP1, MARVELD2, MGAT5, MAPK13, PUS3, SEMA3F, NAV2, PARVB, AMOTL1, CENPV, ARHGEF5, ALS2CL, CHEK1, IBSP, SYT13, TBC1D30, LY6G5B, GPA33, SPN, AMDHD1, FAM169A, PSMB9, CXADR, FOXJ1, DHH, RAD54B, GSR, ADAM8, TMPRSS11E, F11R, RALGPS2, CAV2, SYT7, TNS3, CDCA5, SLC12A7, HBEGF, PRSS22, PTPN18, LAMB3, FOXA1, PRKAR2B, SHROOM1, APOBR, OVOL1, GABRD, EPS8L2, B3GNT2, ICA1, PLEK2, SH3BGRL2, PHEX, TRPM6, MTBP, SLC27A1, PADI4, SCN8A, CCND1, RUNDC3B, TMIE, KANK3, SH2D5, HPDL, RAMP1, PAWR, PROK2, GRAMD1C, EPHB6, NPNT, PADI3, IL7, DGKD, TRIB2, RASSF3, PICK1, INPP5D, DLL4, CP, TFRC, ATP1A1, HMGB2, UCMA, CTNNAL1, FMNL1, PDGFB, NT5E, SHROOM2, ST3GAL6, PERP, CDK6, HOXA1, TUFT1, PRKCH, EPHA2, ELOVL7, MACC1, CDKN2C, SPECC1, RGS14, LSR, PRKCZ, IRF8, SLC15A3, RBP2, UNC13D, UBE2QL1, SLC25A13, LY75, PTPRU, DLX1, BSN, DEPDC7, GIMAP5, TNNT2, ITGA10, FANCA, LINGO4, NINJ2, SERINC2, CCNF, PARD6B, UPP1, SCARB1, LGR6, TRIM6, BARD1, ENTREP2, LY9, TMEM40, NUP210L, COBLL1, TXK, FGD6, PITX1, CLDN23, TPD52L1, INSL3, DCLK2, GPD2, RASA2, DMRTA2, SEMA4F, SLC7A5, FAM76B, CALR3, GSG1, TTR, GDPD5, ENDOD1, EPCAM, TMEM79, SPIRE2, FHIP1A, VAV3, ETS1, SDCBP2, SLC38A1, CCBE1, LRP5, GALNT3, EML5, BEND5, HHIP, BAIAP2, ASB16, KLF8, TRPS1, ODC1, DHX37, GZMM, NEK2, CEP55, CCL5, NES, IRF6, RNF183, TM4SF1, PROM2, SFN, GRB7, MEGF6, REM2, NUP210, DUSP4, CX3CL1, ACP6, KRT18, VWA2, USP43, EZR, ACAP1, FNBP1L, ACOXL, CLCF1, ESRP1, CD74, ASGR1, STYK1, FGD3, FAM89A, SLC7A11, PASK, SMOX, CPE, GIMAP8, GCHFR, SLC22A15, LLGL2, SOX9, SEC14L2, RFX8, CORO2A, ELOVL6, NIPAL4, CCNB1IP1, APRT, RASA4, ARHGAP26, TRAF1, PAFAH1B3, ITGB2, GGTA1, TMEM102, DUSP2, ITGA7, NEU2, SESN3, TSPAN2, KRT16, WNT7A, PADI2, RIPK4, ASAP2, MICALL2, TMEM44, WDR36, PIK3CB, SAMSN1, ANLN, BUB1B-PAK6, ZDHHC2, PLCD3, PLXNB1, SLC5A3, PPP1R14C, CENPF, BEND4, SLC2A9, CGNL1, MSMP, SRL, CWH43, FZD6, LDHD, F13A1, DSG2, FAM107B, TACSTD2, ECT2, CYTH4, ECHDC3, ARHGAP9, UBE2T, MAP3K9, BAG2, SYNGR1, RAB19, BNC1, SPATA9, KLF5, MOXD1, NOD2, TRIM59, DUSP6, NBEAL2, PCSK4, BOK, PRSS16, HSF2BP, FAH, MBNL3, IQCB1, TMEM121, FOXC2, GRP, B3GNT7, PANX2, FUT8, PATE2, TES, HOXA5, XTBD1, WWC1, MAP3K5, RBM47, CCDC88C, B4GALNT4, SGMS2, DYRK3, TNS4, KLK10, PLEKHG6, LHX6, CDT1, SATB2, MPZL1, DNAAF19, LINGO3, GNGT1, SERPINB5, ARHGAP27, POU4F1, KLC3, NPPB, PHACTR1, LTK, PCYT1B, OTUD4, PRRG4, IFT172, SPINT1, CCDC125, SLC35E4, DMP1, PAK6, GALNT7, OTX1, HAO1, KRT14, HLX, PRKG2, SLC22A23, DBNDD1, STAP2, STRBP, KIFC3, BCL2L15, RAP1GAP, KRT15, NDST3, RAB11FIP1, HAS3, ARHGEF16, IRX2, ETV4, HAL, SAMD13, GJB3, CLDN4, PLCG2, FOXQ1, SIGIRR, IL24, ANO1, N4BP3, CSN3, EPHA1, HMX2, EFNA4, TJP2, EPS8, PSMB8, PIWIL4, ACSBG1, BPIFB1, POLE, ELF3, CELSR1, AMIGO2, TMEM117, IGF2BP2, OCLN, SULT2B1, GADD45A, NR2F1, PITPNM1, CYP24A1, SPNS2, SHANK1, MED24, RAPSN, ARHGAP22, SEMA4D, BID, TRIB3, FBXO48, WNT10A, ANO8, FBXO2, EPN3, PRSS8, CLU, BMAL2, CD82, IDO2, NEURL3, SFMBT2, LCP1, USP44, MALL, INSL6, ASF1B, RNF32, EYA1, MOV10, CD33, CLDN7, TTC39A, RORC, B4GALNT1, PHOSPHO1, LPAR2, PGBD5, SPP1, TNFRSF10B, ABCC3, CDCA7L, LMO7, MYH14, HOXA2, ACSL3, SLC16A13, DOCK8, SPAG4, PADI1, HORMAD2, ESRP2, FBXL2, WDHD1, RNF39, B3GNT3, ELMO3, EGLN3, CEP70, CTXN1, LAT2, CDK18, MCM7, RHBG, TINAGL1, DLL1, NPTX1, PABPC1L, CDCA7, SLPI, KRT7, HELLS, RAB27B, LAD1, SLC43A2, EOMES, PPM1J, ARHGAP8, TXLNB, PGLYRP2, SLC39A4, TSPAN15, WFDC2, E2F8, ALDOC, WNT7B, INF2, SMS, MOB3B, CYRIB, SLAIN1, SLC6A2, BCAR3, SMPDL3B, SLC7A4, ABHD2, LYPD3, IL1A, IP6K3, CSF3, HMGA1, ATG9B, CARD10, ITGA6, STARD10, CST6, ANO9, KIFC1, PLAC1, TANC2, VDR, KCNK2, JAK3, MMP9, MAGI1, MYO18A, SOX15, SLC25A48, ZNRF3, PHGDH, ZIC5, USP6NL, TSLP, RASSF7, UNC5B, NLRC5, PTPN6, PRSS2, RIMS2, CHRNB1, CARD6, PODXL, HMGB3, ITGB4, FOSL1, LRP8, DCTD, ENKUR, SORL1, MYH7B, SLC12A1, AP1S3, MTMR2, MCM10, CXCR3, GMNN, PWWP2B, SPATA13, MCM6, PODNL1, MAMDC4, CORO6, CIITA, KCNE3, CST7, IL12RB1, FGGY, GRHL2, RNF152, FXYD3, SOX21, ARL11, TPD52, ARAP2, LPCAT2, SH3TC2, HOOK1, GRAMD4, CDCP1, TEAD4, OVGP1, BCL2L11, SAMD12, HAP1, TUBA4A, RHD, PLEKHA7, SCN5A, CLDN3, PTPN22, CASP1, S100A4, KCNAB2, IDO1, TPCN1, GSTCD, CRYBA4, STXBP2, NRP2, GGT1, SACK1H, EVPL, CHN1, ITGA3, TGIF2, ANKRD1, ATP2C2, GPRC5A, GATA4, KCNQ1, TNIP3, MCM5, ESYT3, LTBP3, AGBL5, PRODH, IL18RAP, KRT8, CIB2, GATA3, ESPN, RASSF6, NOTUM, CLDN2, NR5A2, ITPR3, PDE4C, CCDC24, ZFAND4, SLCO2A1, CCL25, NIPSNAP1, AQP3, DNAJC22, MGST2, TMEM171, HOOK2, PTPRE, KIRREL3, OTOP1, P2RY6, CHGA, IL23A, BMI1, PHF19, ST14, CGN, LAMA5, MTSS1, FAN1, LGALS2, DUSP18, LMBRD2, KRTCAP3, ETV1, PLAG1, ITPRIP, PHLDA2, KIF27, RNF43, ACOX2, RGS11, RCOR2, PROX2, TTLL7, DNASE2B, CELF4, ARHGAP4, PLEKHN1, GIPC2, TGIF1, EFNA1

Column: 41467_2022_32782_MOESM5_ESM.xlsx-S1-Unnamed_10
Caption: Interestingly, FAP was recently identified as a marker specifically expressed by BC CAF-S**1**  Supplementary Data 1
Genes (1739): DPEP1, NFATC4, PTPRG, CLEC2D, SOD3, PGR, HEYL, SHPK, KALRN, TCEAL3, MAGEE1, AFF3, LHFPL4, WNT5B, SLC16A4, PABPC4L, IL2RA, PODXL2, WTIP, ADRA2A, DYNC1I1, SYT5, NXPH1, C1QL3, JPH4, PYCR1, PNOC, MANSC1, UNC5A, FABP3, NRXN2, PRR15, KBTBD11, COL5A3, UNC45B, KCNU1, ATP8B4, SDK1, PLXDC1, CLEC11A, TMEM47, PCDHA11, TRO, FAIM2, MUSTN1, CCDC40, NECAB1, HDX, AGXT, ADCYAP1R1, SFRP1, CCDC3, FKBP9, B3GALT1, CERCAM, TNFSF8, ADAMTS3, PILRA, RBP4, FRZB, ZBTB8B, TSPAN6, TCEAL5, SRGAP1, LONRF3, SCG3, RCAN1, ALDH1A1, RHBDL3, BMP2, TSPAN18, DGAT2, GLCCI1, SALL2, LIN7A, TCEAL1, CYBRD1, CUX2, ACTA2, HSPA12A, GABRE, CD200, LMX1B, KRT25, IL33, CRABP1, DUOX2, GGT5, TBXA2R, MYCN, RASGRP1, HVCN1, PLA2G5, OBSL1, EGFL6, STK32B, SLC4A3, IFFO1, FBN2, CALCRL, MAF, FBXO27, LRRC56, CLIC6, CLEC14A, HCN4, ATOH8, ZMAT4, APOD, TSPAN7, MARK1, HOXC5, MUC2, LRRN2, ABCD2, DOCK11, SEMA3D, CXCL13, MLANA, SBSN, THBS4, IGFBP5, ACOT6, MYL9, TMOD1, FGF21, PRICKLE1, LRRC4C, TMEM52, TEKT2, GREM2, EFNA2, EVX2, GAP43, TBC1D9, CFHR2, CD80, GREB1, COL6A3, CLDN1, EBF3, DES, MGAM, LHX8, LUM, SCUBE1, PRRT1, PYGL, RAB3A, GAS7, HAS1, RARRES1, FBLN7, PKNOX2, PID1, CRYAA, MAMSTR, ATP1B2, LSP1, F3, AK1, GRIA1, INHA, FJX1, ADAMTSL1, EDA, LPL, NOG, SPOCK3, CORO2B, CHN2, DOK5, MAMDC2, RTN1, MEST, HOXB7, WDR86, NOL3, TPPP3, PDPN, B3GNT8, SYTL5, SNTG2, HSF4, FOXP2, CDC42EP2, ANKRD34A, PELI3, CPXM2, PTPN13, PVALB, EMILIN1, ANG, HP, KCNV2, COX4I2, TMTC2, CDH4, FGF16, C1QTNF7, HMCN1, EPHA4, METRNL, RBP7, CSF1R, NKAIN4, ZCCHC12, DAGLB, FAM43A, TMOD2, LDAF1, ZDHHC14, DMD, TRIL, EMX2, ADAMTS15, PLCXD3, GLI1, DDIT4L, BGN, TUB, VAX2, ENTPD5, PRSS41, GGT7, NXPH3, ANTXR1, NRGN, ERG, BMP8A, ADCY1, MSRB3, SCEL, EIF4E3, DACT3, RAB29, BEAN1, ZC4H2, FAM174B, GALM, CPEB1, EPAS1, ARK2C, ATP8B1, HDGFL3, SERINC5, CARD14, NR1H3, PROKR1, A4GALT, CYP11A1, CDKN2A, ASPHD2, SOBP, HIVEP3, TGFBR3, ACSS3, GPR88, RIPPLY3, GSPT2, CMYA5, KISS1R, KLF15, CADM3, CCL11, GNG7, MYL3, ITGB8, FIBIN, PLA1A, ADAMTS1, LAYN, ARHGAP20, PRKAA2, CAMK1G, ELN, HOXD9, PLAT, CYP7B1, NOTCH3, RXFP3, P4HTM, CHRDL1, MDK, GABRA3, IGLON5, PER2, PLCL1, ATP2B4, CNN1, TRHDE, MMP3, NPW, ROR1, TMEM204, PRSS12, LPAR1, NNMT, DNMT3L, SLC41A3, FNDC5, CADM4, SEMA3G, AKAP12, LAMA2, LGI3, MEF2C, GULP1, AGMO, FBXL16, MRC2, GRIA4, WASF3, PRDM6, NYNRIN, SNCG, PHACTR2, SRGN, AMACR, VTN, LRRN4CL, MYLK3, MRGPRG, EFHC1, TMIGD1, LRP4, MCC, FGF13, CALCA, MST1R, MPPED2, NEBL, CYP27A1, GCOM1, KAZN, MGLL, TMEM26, DPYSL3, SCN4B, BMP5, KCNJ2, LMX1A, CDKN1C, SLC25A42, PPIC, SNED1, CD302, GPD1, TNN, EEIG1, CHMP7, PTN, NSG1, SLC2A13, EPHA3, DNER, TTC12, KLHL13, CBLN2, IGFBP2, SCAMP5, TRIM9, SLC16A3, MAB21L2, HOMER2, CH25H, GEM, PPARG, CKB, FGF11, COL14A1, LAG3, LRCH2, HS3ST3B1, KCNT2, SERPING1, BCL6B, GREM1, ADAMTS5, PROS1, PCOLCE2, PDE7B, VWA1, STAR, CREB3L1, PAPSS2, FSD1, ANGPTL1, PRKG1, GPR18, LONRF2, GPC2, EFEMP1, KCNJ15, FZD10, CACNA2D1, SLCO2B1, HOXB4, APOC1, HRH1, VKORC1, PRKAR1B, SYTL2, CHST8, MED12L, THRB, PTX3, ARC, ADAMTS12, KCTD14, DSEL, COL12A1, CHST1, STAC2, SVEP1, VGLL3, SPON1, AEBP1, VASH1, HEXA, ISL1, TLR7, PPP1R3C, CTSF, CEBPA, ROBO2, CSMD1, FIGN, RARB, SYNM, LCAT, IL1R2, GATA5, HSPB7, ZDHHC15, EYA4, GSTT2, DENND2A, PAPPA, IGF1, RWDD2A, LHX2, NPY2R, SYT11, CHST15, PDLIM4, TEK, IGF2BP3, BACE2, C1QTNF6, FHL1, CCT6B, POSTN, RAB32, FAT4, PI16, SRPX, WNT1, RAB33A, MCOLN2, MAB21L1, RASL11B, FAM20C, DCLK1, TRIM62, AXIN2, TCEAL8, RGS17, SYP, SYN1, RANGRF, PARM1, SLC1A5, SAAL1, IGF2, ELMOD1, FAM124A, MYO1G, COL6A5, C1QTNF2, CBR3, IL20RA, GPC6, COXFA4L2, EPOR, PLAGL1, NCKAP5, SPHKAP, PCDHB4, TNS1, DNM3, GRIK2, FOXS1, CLXN, HNMT, RDH12, GPR45, OSBPL6, ENTPD2, RGS4, NCALD, EPHA7, NPHP4, MARCKS, OGN, IGSF1, ACKR2, TAC1, ABCA6, MFAP5, LRRN4, AMIGO3, FADS6, CRYZL2P-SEC16B, MMP16, ABHD3, SCT, CRABP2, DCN, HPCA, KCP, KIF26B, FAM161A, GRK5, PRELP, OPCML, GDF9, CREG1, PMP22, IRAK3, SLIT3, UGGT2, SPOCK2, HOXB5, TLCD2, TSHZ2, TMEM132D, PPFIA2, UNC13C, SLITRK6, DLK1, GLRB, CCDC80, PIGZ, RORB, APLP1, TXNDC16, REPS2, EGR2, CACNB2, FGF10, BTG2, HORMAD1, MUSK, CTTNBP2, PTCH2, ACTC1, FZD4, MYOC, RIPK3, DHTKD1, PDLIM1, PAMR1, WNT2, ECM2, B3GALNT1, ROR2, COL1A2, HOXC9, AGT, GXYLT2, PDZD2, HECW2, PGAM2, SLC7A8, THBD, SLIT2, GFRA4, ARHGAP24, NOVA1, KCNMA1, STMN2, TNFSF15, CACNB4, SGCD, LOXL2, CPA2, ADCY4, HRCT1, ZDBF2, MSC, CHRD, HSPA12B, PRRT4, DCAF12L1, FGF18, MDFI, IL3RA, TDO2, GFRA1, FMO5, PIK3R1, PRG4, ALOX12, SLC11A1, GAS1, TGFB1I1, ENGASE, FLRT2, REEP2, GABRB3, SCN1B, GFRA2, CTSK, DENND4A, GGCX, FABP4, EFNB3, HOXC4, TMEM132E, SPARCL1, VCAN, CAPN6, GLIS1, WFDC1, PTGIS, TPST1, FGFR1, SLC2A3, SPRN, JSRP1, PYCARD, ANO3, ATP1A2, LMO2, TBCEL, IGDCC4, SEL1L3, ZEB1, CNTN1, PTGER2, LRFN3, SELENBP1, FOLR1, GSN, DMKN, FZD1, RORA, SMOC2, CRELD1, HOXC8, PLEKHF1, CIBAR1, CHIC1, DNAJB5, KCNG1, ASPN, ARMCX1, PM20D1, ELFN1, CSF2RB, LRRC17, PRR11, SPACA1, KCNE4, MTUS2, HDAC9, DACH1, CLDN10, TPSAB1, CNTLN, ELMO1, FGF12, LARP6, TIMP3, CLDN15, DRD4, MANEAL, PLAC8, ZFP37, SERPINF1, IGFBP3, RASSF2, PIR, NXNL2, TNFSF18, FGL2, LEPR, IL31RA, REG3G, UPRT, SORT1, FBN1, ARMCX6, MMP8, MMP2, SIM1, SVOPL, HSD11B1, ZFPM2, ABCA4, GNG4, FGF9, GJC2, PCDHGC5, CCK, PDGFRA, TMEM202, GNAI1, CALML4, TGFBR2, RAB3IL1, FST, ABCA9, TMEM108, PRICKLE3, WT1, FXYD1, WIF1, C1QTNF3, FAM78B, MRGPRF, PCDHB3, KCNK12, RAI2, TEF, PMM1, TCF21, A2M, COL6A6, PDE3A, COL2A1, PLCL2, NRIP2, SNCAIP, PDE1A, HMCN2, SLC2A12, CACNA1D, PLA2G2E, KCNS3, FGF23, CRIP2, ABLIM1, CACNB1, GRIA3, BAMBI, IYD, CALCB, CNRIP1, MFAP4, CDK15, PTH1R, HSPB1, CHL1, DDR2, FRMD4B, DKK2, ARHGAP29, DDC, RGS7BP, PKIA, RPRM, HOXA4, IFITM1, C1S, ARAP1, DPYD, RNF125, PENK, OXTR, GSC, APBA1, BDH2, FBXL13, AASS, ELOVL4, STMN4, LRRC55, ENPP3, CHST10, FLRT1, STXBP6, GDF6, MEOX1, PPP1R3D, RPP25, STOX2, C7, CAMKK1, SLC16A12, PLEKHA6, CFI, SLC2A10, RIC3, COLEC12, SNX32, GLUL, ACTN3, FGD5, CYP39A1, WNT11, SERPINE1, BCL11B, TRPC1, MAOB, CSRP2, MICAL1, EID2, SERPINH1, MRAP2, TBX18, GSTT2B, GCH1, NPL, TBX4, MGST1, DNAAF4, PMEL, FAM151B, TMEM215, BMP4, TRIM46, SYNPO2, TARM1, LRFN2, CABLES1, HOPX, FAM20A, LMOD1, LAMC3, ATP2A1, CLIP3, KRT20, HS6ST2, SPATS2L, DLG2, FCGR2B, PRSS57, PAX1, TMED3, ARMCX4, STRA6, USP13, RNASE4, TXNIP, TNFSF13B, STARD8, LRRC15, TMEM169, HOXC11, VMO1, AUTS2, GSTM3, RASL12, GPLD1, CD55, PCSK6, EVL, DUSP1, NMB, HOXB6, LYPD1, CSPG4, PKDCC, STEAP4, SMARCA1, OLR1, SLC22A17, AKAP13, FBXW10, MXRA7, ADM2, HIC1, ENTPD1, DHDH, RHOF, TNNT1, SAT2, ENPP2, P2RY1, TGFB2, GSTM2, GDF10, ILDR2, SETBP1, NAAA, DLC1, LRRTM3, GCNT4, PPP1R3G, SLC36A2, CLDN11, DNM1, DTNA, NTN4, CDYL2, MEGF11, ZKSCAN4, KERA, FAM107A, GSTM4, PCDH18, FILIP1, DPP4, CACNA2D3, RNF214, FAM181B, COL5A1, MAGEH1, OSR1, ADAM19, TOX, PDE3B, FBLN5, CXCL14, SHANK3, ITGA11, G0S2, TAOK3, ABCG4, WSCD2, RPH3A, EPDR1, UCHL1, CITED4, BEX1, EGR1, DKK3, GSTK1, SALL1, ADAMTS19, MSI1, LMCD1, NPM2, GNGT2, BMPR1B, BFSP1, LRRC32, HOXD8, PCBD1, CACHD1, H6PD, PYGO1, BMP3, RUNX1T1, OOEP, KDR, SLC25A23, NEGR1, UNC93A, MEGF9, C4B, IRF7, TBX3, CHADL, GALNT5, OSBP2, CAV3, TNXB, NKIRAS1, AQP2, EPHX2, NR1D1, CPEB2, CRYGN, CHRDL2, HAND2, CACNA1G, REEP1, MICOS10-NBL1, PROKR2, SLC16A7, FSTL1, GPRASP3, GALR2, ABLIM3, GYPC, STC2, SEMA6C, ITM2A, EN1, AVPR1A, GRB10, LGI4, CMKLR1, GNG8, KCNN3, ADCY5, MERTK, CPNE7, SULF1, HOXB2, PRRX1, TBX5, PDE1B, POMC, NEU3, PPFIBP2, QPRT, C3, NPY1R, ARL4D, ACTR3B, GJB5, TUSC1, CMKLR2, LY6D, HPGD, NBL1, ANKRD35, ICAM5, CILP, MME, SULT1A1, CFH, ITGBL1, GPX7, HGF, SLC38A5, FCGRT, FXYD7, ACOT11, FXYD2, CDC50B, COL13A1, HOXA11, RCAN2, HOXA9, PRR5L, SLC38A4, NTRK1, THBS2, ART4, KCNB1, SLC10A6, OMD, MITF, PRSS35, IL36R, NHSL2, DAPK1, PREX2, ADORA2B, ZFYVE28, SEC16B, KRTDAP, GPM6A, NETO1, VWA3B, GPC3, MX1, HTRA4, FMO1, PCSK5, MXRA8, PLEKHG1, JPH2, PROCA1, ITGA9, NDRG2, SYT3, MMP19, PRAMEF12, SLC7A2, SCML2, KANK4, EGFLAM, PRKD1, SUSD2, ABAT, DIO3, DRAM1, MPZ, GLYAT, LINGO1, SEMA3C, ZC3H12B, ZHX3, UNC93B1, EBF1, CYGB, HEPH, TMEM229A, COL3A1, SYN2, IRX5, COPZ2, ADAP1, ARMCX2, CTHRC1, FAR2, HLF, LRRC3, VIT, SLC40A1, WNT16, COL1A1, DHRS3, GPR173, TAF9B, GFPT2, UGT1A1, EHHADH, ZPBP, THBS3, TACC1, NPAS2, DOC2B, IL13RA2, KIF1A, HMGCS2, ARHGAP33, PDE8B, STX1B, PTPRN, BNC2, ENTREP1, EMB, MRAP, AARD, PLXDC2, SPARC, IFT27, TNFSF12, TMEM45A, RHPN2, CACNG4, VIPR2, PLCB1, TMEM132C, GPR153, BCHE, NRK, FAM110B, GGH, LRP3, SLC1A3, BRDT, LRRC4, LGI2, CXXC5, KCNK6, ADAMTSL5, HEG1, PCDH20, FZD8, NAT8, ID4, SHOX2, JAM3, SMPDL3A, FHIT, SPON2, RNF144A, SCN3B, CSDC2, CDO1, TCAP, BMP6, NTRK2, PLK5, TUBB3, ANKS6, DUSP22, SYCE2, KLF12, UPK1B, SATB1, NID2, COL4A4, ABCA1, OPHN1, CDH11, GPRASP2, CDH13, ACVRL1, PPP1R14A, NPPC, FRMD5, PDLIM3, ITGA2B, NHLRC1, ITIH5, CYP26B1, KCNQ4, SERPINI1, NTF3, ABI3BP, TMEM158, GATA6, SLC16A2, RBM46, PODN, PRRG3, KLHL29, PROM1, TNFRSF14, SLC8A1, HOXC10, SHC2, MMP27, LOXL1, PCDH7, MEOX2, RNF150, IL33R, LRRC18, VAT1L, EDA2R, TMEM59L, AMDHD2, NEB, ENPP6, IRF4, P2RY14, FRMD3, NAALAD2, FMOD, FXYD6, SLIT1, HIF3A, PTPN5, GAS6, DZIP1L, PTPRD, NDRG4, NRXN1, JPH1, TIMP4, FKBP7, SORBS3, TRPC6, C4A, LRRC9, ST8SIA2, NR4A3, FKBP14, EREG, EDN3, PARD6G, PYGM, KHDRBS3, PTGER4, STEAP3, SLCO3A1, GUCY1A2, TNC, FUT4, APOE, CACNA1C, MDGA1, ENPEP, CLSTN2, CKM, NRN1, TRAM1L1, SYTL4, NKD2, UNC5C, LRAT, GLI2, OLFM2, IL27RA, DPT, PIK3R3, ANK2, SDR42E1, COL4A3, AGTR2, DAAM2, PRR9, COL5A2, ARHGAP44, SCGB1A1, RHOJ, PCDH19, LIX1, IQGAP2, PCDH10, TGM1, BCAT1, SYNPR, PTGER3, LSAMP, NOX4, ARSI, RADIL, RASL10B, COX6B2, NGFR, ARMCX5-GPRASP2, TIMP1, CSF2RA, KRT36, MASP1, NFASC, CREB3L3, NDN, TNFSF13, SLFN5, ADCY2, GLB1L, ACOT4, EXD1, SCN7A, SH3RF3, FBLN1, SMTNL2, QPCT, STAG3, BHLHE22, MGMT, SFXN4, DBP, GSTM1, LYNX1, ENTREP3, IL17RD, GBX2, RSPH9, TRNP1, CCDC42, RAB15, NGF, MMP17, ARMCX3, DDAH1, VLDLR, EFHD1, TSHZ3, ACTG2, EPHX4, IGSF21, FREM1, SFRP5, GADD45B, MPP2, TRDN, EDN1, TNFSF11, TGFBI, CXCL12, KCNJ8, KCND1, DYSF, S100B, NID1, GADD45G, CEND1, SNTA1, PCDHB10, CYP1B1, SLC39A8, PLA2R1, RECK, PLXNA4, LBP, LAMB2, ACER2, CCR9, RAB38, SH3GL2, TTN, IL16, ADAMTS2, YPEL4, HPSE, SLC16A9, RSPO1, LIMK1, PRR16, TFPI, RARRES2, GPR176, EGR4, CLEC3B, TULP1, TBC1D2B, CDH9, CCDC8, CRYM, RAB30, FAM180A, NEUROG1, NCAM1, UPK3B, PDE8A, FAM13C, OLFML3, FAP, CPZ, COL6A1, AMN, EGFR, ENHO, CYFIP2, NAT14, BEX2, WNT4, SHISA3, CDR2L, NNAT, CXCL5, GDA, AOC3, TMC7, RAVER2, CREB5, GPM6B, GDF1, IL17D, TSPYL5, ADAMTS20, NECAB3, PLIN4, LEFTY1, MAFB, PDGFD, HEY1, SOX13, ARHGEF10, BSCL2, C1QTNF1, GRIN3A, LRRC36, SLC43A1, ADM, TMEM64, PCDHB11, RAPGEF5, RUSC2, NUDT11, DACT1, KCTD12, ADAMTS16, TFPI2, FYN, PANX1, SLC6A17, TPM2, RGS10, IGFBP6, PRRG1, SLC36A4, C2, AFF2, SFRP2, PRDM16, HOXD11, ST6GALNAC5, ADAMTS18, PRRX2, ISLR2, DUOXA1, SH3KBP1, ARHGAP15, PRDM8, NKD1, ANGPTL4, CNDP2, LOC110384692, FLI1, LDB2, ARL5C, DCX, GDNF, NTRK3, PMAIP1, GABRB2, SERPINB8, COL9A1, TMEM119, RCN3, ART3, SCUBE2, NAP1L5, PLA2G2D, SERPINB2, DRP2, ABCA5, LOX, CCDC30, LPAR4, TSPAN11, PTPRCAP, CHST7, MYH4, MYL1, ASPA, CALHM2, RNLS, DBX2, S1PR3, PTGIR, COL6A2, ADD3, GPRC5B, PELI2, PDE10A, WFIKKN2, ACY3, CHI3L1, CRISPLD1, COL25A1, KCNQ5, CBFA2T3, LIMA1, OLFML1, PRSS23, EFS, PLCE1, THSD7A, KIF5A, CLMN, ABCB9, LIMS2, TLL1, CPT1C, SARDH, PDGFRB, RET, AR, TBX2, EPYC, CDKN2B, RFTN1, FGF7, NOS1, IGSF10, BICC1, RASL11A, RAB39B, RTN4RL1, GLDC, SCN2B, COL27A1, THSD1, COBL, TMEFF2, NPR1, IL6ST, CCN3, PRTN3, SLC25A41, TAGLN, OLFML2A, PEX5L, ATP1A4, KCNMB1, RNASE10, HOXC6, CUL9, OSTN, JAM2, AHSG, MACROH2A2, CTNND2, BARX2, PEG10, RBMS3, SLC12A8, ADAM12, CYP4B1, JAZF1, VWC2, SRPX2, CPQ, GPX3, PPP4R4, NRCAM, IL6, ALDH1L2, KRT23, OTUB2, TNNC2, ADAMTSL2, EPHX1, PCSK9, TTYH1, ALDH1A2, PLXNA2, DMRT2, SIRPA, GPR83, SLC19A3, HEBP1, COLQ, RFTN2, TNMD, PTGFR, HSPA1A, DENND5B, PPP1R3B, COL28A1, STMN3, ALDH1A3, PI15, COL9A2, TIPE3, PARD3B, ANPEP, MNDA, PTPRM, MAPK4, COL23A1, HTRA3, BEGAIN, SFRP4, CRISPLD2, SCML4, ADAM23, FAM13A, GNA14, WNT5A, RSPH1, FAM171B, MFAP2, BDKRB1, GABRQ, CD53, NUDT16, OLFML2B, HTR2B, TMEM221, MN1, TCHH, HTR2A, FAM117A, RENBP, RAB40B, HOXD13, COL15A1, CHRNA7, KLHDC8B, ESR1, BMPER, REM1, ALDH1L1, FKBP10, GSTA3, MYH11, HS3ST3A1, PAPPA2, FGF2, CNTFR, KIF6, FMO2, SLC43A3, NUMBL, GLT8D2, EBF2, LY6K, HOXD10, PEG3, DUOX1, ZBTB16, CNTN2, TWIST2, LAMA4, CDH2, COL11A1, P4HA3, SOSTDC1, CITED1, SGCE, C1QTNF5, ADAMTSL4, PRICKLE2, DUSP23, MAGED2, KCTD17, TDRKH, CPXM1, MYRIP, EHD3, RTN2, PAG1, RBM12B, TMEM98, CLVS2, CCL7, ANGPT4, TMTC1, CCL24, ARHGEF9, PLEKHA4, PSD, ADAM22, RAMP2, TNFAIP6, FNDC1, C1QTNF4, FEZ1, ARSJ, NEIL2, ABCC9, CCL8, MFAP3L, INMT, FOXF2, LIMCH1, PPP2R2B, GPBAR1, LGR5, SMAD9, SNAI2, IKZF4, DCHS1, ISLR, SLC39A2, CEBPD, VSTM2B, PDK4, XPNPEP2, CD248, RGL3, PRLR, ALX4, KCNIP3, TCFL5, CYS1, PRDM5, PGM5, ZFHX4, MSX1, SCARA5, ISM1, WNT2B, RAB36, HSBP1L1, THY1, ADH7, PALM3, EMILIN2, TMEM100, MAMLD1, EPM2A, CD34

Column: 41467_2022_32782_MOESM8_ESM.xlsx-S4-Supplementary_data_4_Single_gene_enrichments_in_non-responding_vs_responding_patients_T-statistics_p-values_are_indicated
Caption: (Estimation of STromal and Immune cells in MAlignant Tumors using Expression data, v. 1.0.13) analysis2**4**  Supplementary Data 4
Genes (141): PTGER4, HLA-DRA, MSN, LY96, TAP1, RHOG, ZAP70, GBP2, GNLY, IL18RAP, VAV1, LILRB1, MAFB, TRAF3IP3, PTPRCAP, LGALS9, CYBB, ADAM8, CD53, GMFG, HLA-G, SELL, MICAL1, HLA-F, CD52, ALOX5AP, CD2, GMIP, LPXN, CD247, CASP1, RAB27A, NCF2, PSTPIP1, P2RY14, CSTA, MFSD1, IL4R, HLA-DPB1, FGR, HCK, IL10RA, TPP1, SELPLG, CST7, WIPF1, LAIR1, AOAH, PTPRC, HLA-B, TGFB1, ITK, FCER1G, RNASE6, IL2RB, FGL2, PTGER2, LST1, EVI2B, NFKBIA, IKZF1, RAC2, CD74, CLEC4A, GZMK, PRF1, LCK, NCKAP1L, ARHGDIB, VNN2, HLA-DMA, TNFRSF1B, RABGAP1L, EMP3, IL32, GZMB, HCLS1, GIMAP6, LSP1, ITGB2, CCL5, ITGA4, NCF4, IRF8, PLEK, GBP1, S100A9, LILRB2, MYO1F, GPR65, SH2B3, SAMHD1, CD48, CD3D, NKG7, BCL2A1, ADCY7, RASSF2, SRGN, ITGAL, CD300A, GIMAP4, KLRB1, CORO1A, FLI1, RHOH, CCR7, KLRK1, LAPTM5, LCP2, IL2RG, CTSS, IFI30, LTB, BIN2, ARHGEF6, PVRIG, DOCK2, GZMH, CD69, TPST2, PTPRE, MNDA, S100A8, CCDC69, GLRX, CD302, ARHGAP15, IL7R, CLEC2B, HLA-E, TNFAIP3, FYB1, CD27, TCIRG1, HLA-DPA1, TYROBP, CD37, SLA, LYZ, RGS1
